Gene lists read by software from the paper's tables and supplementary files (Rummagene). Names were converted to human gene symbols, whatever the organism studied; row order is not kept.

Genes (472): A2M, ACSL1, ACSM2A, ACTB, ACTR2, ADA2, ADH1A, ADH1B, ADH4, AGFG1, AGO3, AGT, AGXT, AHNAK, AHR, AHSG, AIF1, AKAP12, ALB, ALDH1A1, ALDH6A1, ALDOA, ALDOB, ALOX5, AMBP, ANG, ANGPTL3, ANXA1, ANXA4, AP1S2, APCS, APLP2, APOA1, APOA2, APOB, APOBEC3A, APOC1, APOC3, APOE, APOH, APP, AQP1, AREG, ARHGDIB, ARL4C, ARPC1B, ARPC2, ARPC3, ARPC5, ARRB2, ASAH1, ASS1, ATF5, ATP2B1, ATP6V0B, ATP6V1B2, ATXN3, AZGP1, BAAT, BASP1, BAZ1A, BCL2A1, BCL6, BHMT, BNIP3, C1QA, C1QB, C1R, C1S, C1orf162, C2orf68, C3, C4BPA, C5AR1, C6, C9, CALD1, CALM1, CALM2, CAVIN2, CCDC69, CCDC88A, CCL4, CCL5, CCR1, CD14, CD163, CD300E, CD37, CD44, CD48, CD52, CD55, CD59, CD69, CD81, CD93, CDC42EP3, CEBPB, CELF2, CES1, CFB, CFD, CFH, CFHR1, CFP, CKAP4, CLDN1, CLEC12A, CLEC4E, CLEC4M, CLEC7A, CLU, CMIP, CMTM6, CNOT6L, CNTRL, COTL1, COXFA4, CP, CPB2, CPPED1, CPS1, CPVL, CREB5, CSF3R, CSGALNACT2, CSTA, CTSB, CTSL, CTSS, CXCL8, CXCR4, CYB5A, CYBB, CYP2A13, CYP2B6, CYP2C8, CYP2C9, CYP2E1, CYP3A4, CYP3A5, CYP4F3, DCXR, DDX60L, DNASE1L3, DOK3, DUSP2, DUSP6, EFHD2, EGR1, EIF3A, EMC10, EMILIN2, EPAS1, EPHX1, EREG, ERRFI1, ETS1, EVI2B, F2, FABP1, FBLIM1, FCAR, FCER1G, FCGR2A, FCN1, FCN3, FGA, FGB, FGG, FGL1, FGL2, FGR, FKBP1A, FLT1, FMN1, FN1, FOXO1, FPR1, FTCD, FTH1, FYB1, GAPDH, GAS7, GATM, GC, GCA, GGPS1, GK, GK5, GLIPR2, GLTP, GMEB1, GMFG, GNAI2, GNAS, GOSR1, GPX1, GRB2, GRK2, GRN, GSTA1, GSTA2, GZMK, H3-3A, HAMP, HAO2, HBB, HCK, HCLS1, HES1, HK3, HLA-DPA1, HLA-DPB1, HM13, HMGCS2, HP, HPX, HRG, HSP90B1, HSPA1A, HSPA1B, HSPA8, ID2, IFITM1, IFITM3, IFNGR2, IGF2, IGFBP1, IGFBP4, IGFBP7, IGSF6, IKZF3, IL17RA, IL1B, IL1R2, IL2RG, IL32, IL6ST, IL7R, IQGAP1, IRAK3, IRF1, IRS2, ITGAM, ITGAX, ITGB2, ITIH2, JAML, JARID2, JDP2, KCNMB1, KCTD12, KLF9, KLHL8, KLRB1, KNG1, KRT18, LAPTM5, LCP1, LGALS1, LGALS9, LILRB2, LILRB3, LIMS1, LRRC58, LRRFIP1, LRRK2, LST1, LTA4H, LY86, LYN, LYZ, MACC1, MACROH2A1, MAF, MAFB, MAP3K3, MARCHF1, MAT1A, MCL1, MEGF9, METTL21A, METTL9, MGST1, MIS18BP1, MNDA, MPEG1, MPP1, MS4A7, MSN, MT1E, MT1G, MT2A, MX2, MYO1F, NAIP, NAMPT, NCF2, NCOR2, NFAM1, NFIB, NFKBIA, NKG7, NLRP12, NNMT, NR2F2, OAZ1, OIT3, ORM1, PABPC1, PABPC3, PAH, PARVG, PCDH11Y, PCK1, PDK4, PDLIM1, PEBP1, PGRMC1, PHC2, PILRA, PKM, PLAUR, PLBD1, PLCB2, PLEK, PLG, PLP2, PLPP3, PLXDC2, POU2F2, PPT1, PREX1, PRKCB, PRKCD, PSAP, PTAFR, PTEN, PTGS2, PTK2B, PTP4A1, PTPRB, PTPRC, PTPRCAP, PTPRE, RAB27A, RAB31, RASSF2, RBP4, RGS1, RGS2, RHOB, RHOG, RIDA, RILPL2, RIPOR2, RNASEK, RNF130, RNF144B, RNF41, ROCK1, RORA, RPL3, RPL41, RPS18, RPS19, RPS26, RPS5, RPSA, RTN3, RUNX3, S100A10, S100A11, S100A12, S100A4, S100A6, S100A8, S100A9, SAA1, SAMHD1, SAMSN1, SAT1, SDCBP, SDS, SECTM1, SELL, SERPINA1, SERPINA3, SERPINB1, SERPINC1, SERPINE1, SERPINF1, SERPINF2, SERPING1, SH3BGRL3, SIK2, SIRPB1, SIRPB2, SKAP2, SLA, SLC11A1, SLC25A37, SLC2A3, SLC38A1, SLC38A2, SLC43A2, SLC60A2, SLC7A7, SMAP2, SOD1, SOD2, SPARC, SPTBN1, SPTLC2, SRGN, STOM, SULT2A1, SYNE2, TACC1, TALDO1, TAT, TCF4, TCIM, TDO2, TET2, TF, TFPI, TGOLN2, THBS1, TIMP3, TKT, TLR2, TM4SF4, TMEM127, TMEM176B, TMSB10, TNFAIP2, TNFAIP3, TNFRSF1B, TNFSF13B, TPM3, TREM1, TRIM38, TRPS1, TSPAN14, TSPO, TTR, TXNIP, TYMP, TYROBP, UBB, UGT2B15, UGT2B7, USP15, VCAN, VIM, VMP1, VNN2, VSIR, VSTM4, VTN, WAS, WSB1, YBX3, YWHAB, ZEB2, ZNF106, ZNF281, ZNF471, ZNF556
Column: EMS83302-supplement-Suppl_Data_Table_1.xls-Cluster_23-GeneSymbol
Caption: (MaVECs), hepatic stellate cells and myofibroblasts, Kupffer cells, and immune cells (Fig. 1b-d and **Supplementary Data Table 1**)

Genes (295): ABHD2, ABLIM1, ACSL1, ACTG1, ACTN4, ADH1A, ADH1B, ADH4, ADM, AFDN, AGR2, AGXT, AHNAK, AHSG, AKAP12, AKR1B10, AKR1C2, ALB, ALDOB, AMBP, ANGPTL3, ANPEP, ANXA11, ANXA13, ANXA2, ANXA4, ANXA5, APOA1, APOA2, APOB, APOC1, APOC3, APOE, APOH, AQP1, AQP3, ARHGDIB, ATF3, ATP1A1, ATP1B1, AZGP1, BAAT, BACE2, BEX3, BIRC3, BMP2, C1QB, C1R, C9, CALM2, CAMK2N1, CAPN2, CAPNS1, CAV2, CCL4, CCL5, CCND1, CD14, CD151, CD24, CD4, CD59, CD63, CD69, CDC42EP1, CDH1, CDKN1C, CEACAM6, CELF2, CES1, CFHR1, CFTR, CGN, CHP1, CHST4, CLDN1, CLDN10, CLDN3, CLDN4, CLDN7, CLIC1, CLINT1, CLU, CPM, CPS1, CRYAB, CST3, CTSH, CTSL, CXCL6, CXCL8, CXCR4, CYFIP1, CYP2A13, CYP2B6, CYP2C8, CYP2E1, CYP3A4, CYSTM1, DCDC2, DDR1, DEFB1, DNASE1L3, DSG2, DSP, DSTN, DUSP2, DUSP4, DYNC1I2, EEIG1, ELF3, ENAH, EPCAM, ERBB3, ETS1, EZR, FA2H, FABP1, FCN3, FGA, FGB, FGG, FGL1, FLT1, FN1, FTL, FXYD3, FYB1, GABRP, GADD45A, GALNT4, GCNT3, GOLM1, GPX2, GSTP1, GTF2I, HAMP, HBB, HBEGF, HLA-DPA1, HLA-DPB1, HLA-DRA, HMGCS2, HP, HPX, HRG, HSPB1, ID2, IFITM1, IFITM2, IGF2, IGFBP1, IGFBP7, IL7R, ITGB1, ITGB2, ITIH2, KCNJ15, KLF5, KLK11, KLRB1, KNG1, KRT18, KRT19, KRT7, KRT8, LAD1, LAMB3, LCN2, LCP1, LGALS2, LGALS3, LGALS4, LMNA, LMO4, LMO7, LRP10, MAL2, MLPH, MMP7, MSI2, MT1E, MT1G, MT2A, MUC1, MUC13, MUC5B, MUCL3, MYADM, MYL12B, MYL6, MYO1C, NECTIN2, NFIB, NHSL3, NQO1, NR2F2, OCLN, OIT3, ONECUT2, ORM1, PCK1, PDLIM1, PDZK1IP1, PERP, PHLDA2, PIGR, PLD1, PLG, PMEPA1, PPDPF, PRDX5, PTPRC, PTPRF, RAB11FIP1, RAC1, RBM47, RBP4, RGS1, RIDA, RPS29, RTN4, RUNX3, S100A10, S100A11, S100A14, S100A6, SDC4, SDCBP2, SDS, SERPINA1, SERPINC1, SERPING1, SGMS2, SHROOM3, SLC12A2, SLC12A7, SLC4A4, SLC5A1, SLPI, SORBS2, SOX4, SOX9, SPATS2L, SPINK1, SPINT1, SPINT2, SPP1, SPTBN1, SRGN, SULT2A1, TACSTD2, TAGLN2, TAT, TAX1BP3, TDO2, TENT5A, TF, TFF3, TIMP3, TJP1, TM4SF1, TM4SF4, TMC5, TMSB10, TNFAIP2, TNFAIP3, TNFRSF12A, TNFRSF21, TPM1, TPM4, TPPP3, TRNP1, TSPAN3, TSPAN8, TSPO, TST, TTN, TTR, TUBB, TUBB2A, TUBB4B, TXLNG, TXN, TXNIP, TYROBP, UGT2B15, UGT2B7, VAMP8, VSTM2L, VTCN1, WEE1, WFDC2, YWHAZ, ZFAND5
Column: EMS83302-supplement-Suppl_Data_Table_1.xls-Cluster_24-GeneSymbol
Caption: (MaVECs), hepatic stellate cells and myofibroblasts, Kupffer cells, and immune cells (Fig. 1b-d and **Supplementary Data Table 1**)

Genes (617): A1CF, A2M, AADAC, ABL2, ACAA2, ACADSB, ACOT9, ACSM2A, ACTB, ACTN4, ACTR2, ACTR3, ADA2, ADAM28, ADAMTS4, ADGRE2, ADGRF5, ADH1A, ADH1B, ADH4, ADI1, ADM, AFDN, AFM, AGT, AGXT, AHNAK, AHR, AHSG, AIF1, AKAP12, AKAP13, AKR1C1, AKR1C2, ALB, ALDH1A1, ALDH2, ALDH6A1, ALDOB, ALOX5, ALOX5AP, AMBP, ANG, ANGPTL3, ANXA1, ANXA4, ANXA5, AOX1, AP1S2, APCS, APOA1, APOA2, APOB, APOC1, APOC3, APOE, APOH, AQP1, AREG, ARG1, ARL4C, ARPC1B, ARPC2, ARPC3, ARPC5, ARRB2, ASGR2, ASS1, ATF5, ATP1B3, ATP2B1, ATP5F1E, ATP6AP1, ATP6V1B2, AZGP1, B3GNT5, BAAT, BASP1, BCHE, BHMT, BID, BIN1, BIRC3, BNIP3, BTNL9, C1QA, C1R, C1S, C1orf162, C3, C3AR1, C4BPA, C5AR1, C6, C9, CALD1, CALHM6, CAP1, CAVIN2, CCDC88A, CCL3L3, CCL4, CCL4L2, CCL5, CCN1, CCNI, CD163, CD164, CD1C, CD3E, CD53, CD55, CD59, CD69, CD81, CD83, CD86, CDKN1A, CEBPB, CEBPD, CELF2, CES1, CFB, CFH, CFHR1, CFHR3, CFI, CFL1, CFP, CHMP1B, CIITA, CLDN1, CLEC10A, CLEC4E, CLEC4G, CLEC4M, CLEC7A, CLIC1, CLN8, CLU, CMTM6, CNTRL, COL4A2, COTL1, CP, CPB2, CPPED1, CPS1, CPVL, CRHBP, CSF1R, CST3, CTSB, CTSD, CTSH, CTSL, CTSS, CXCL16, CXCL3, CXCL8, CXCR4, CYB5A, CYBB, CYP2A13, CYP2B6, CYP2C8, CYP2C9, CYP2E1, CYP3A4, CYP3A5, CYP4A11, CYP4F3, CYRIB, DAPP1, DCXR, DDIT4, DDX21, DEFB1, DLC1, DNAJB1, DNASE1L3, DPYSL2, DUSP5, ECHDC2, ECHS1, EEF1B2, EFHD2, EGR1, EIF3E, EMILIN2, EPAS1, EPB41L3, EPHX1, EREG, ERRFI1, ETS1, ETS2, EVI2B, EZR, F2, F8, FABP1, FAM107A, FAU, FCER1A, FCER1G, FCGR2A, FCN1, FCN2, FCN3, FGA, FGB, FGD4, FGG, FGL1, FGL2, FGR, FLT1, FLT3, FMO3, FMO5, FN1, FOS, FOSL2, FOXN3, FPR1, FTCD, FTH1, GADD45B, GAPT, GATM, GBP2, GC, GDI2, GIMAP7, GK, GLUL, GNA13, GNAQ, GPAT3, GPR183, GPX1, GRB2, GRHPR, GRN, GSN, GSTA1, GSTA2, GZMB, GZMK, H3-3A, H3-3B, HAMP, HAO2, HBB, HBEGF, HCK, HCLS1, HERPUD1, HES1, HIF1A, HLA-DMA, HLA-DMB, HLA-DOA, HLA-DPA1, HLA-DPB1, HLA-DQA1, HLA-DQB1, HLA-DRA, HLA-DRB1, HLA-DRB5, HMGB2, HMGCS2, HMGN1, HP, HPN, HPR, HPX, HRG, HSD17B6, HSPA6, HSPB1, ICOSLG, ID1, IER3, IER5, IFITM1, IFITM3, IFNGR2, IGF2, IGFBP1, IGFBP4, IGFBP7, IGSF6, IKZF3, IL13RA1, IL17RA, IL1B, IL1R2, IL1RN, IL32, IL6ST, IL7R, IRAK3, IRF4, IRF7, IRF8, ITGAX, ITGB2, ITIH2, ITIH3, ITM2B, JAML, JARID2, JUN, JUNB, KCNAB2, KCNK6, KCTD12, KDM6B, KLF4, KLHL6, KLRB1, KLRD1, KMT2E, KNG1, KRT18, KRT7, KRT8, LAPTM5, LCP1, LDB2, LGALS1, LGALS9, LIFR, LILRB1, LILRB2, LILRB3, LILRB4, LIMS1, LITAF, LRG1, LRRFIP1, LST1, LYN, LYZ, MACROH2A1, MAF, MAFB, MAP2K1, MAP3K8, MARCHF1, MAT1A, METRNL, MFSD1, MGAT1, MGST1, MIS18BP1, MLXIPL, MMP19, MNDA, MPEG1, MS4A6A, MS4A7, MSN, MSR1, MT1E, MT1G, MT1X, MT2A, MUC6, MYO1B, NAMPT, NAP1L1, NCF2, NCKAP1L, NCOA4, NCOR2, NFE2L2, NFIA, NFIB, NFIC, NFKB1, NFKBIA, NFKBIZ, NKG7, NLRP3, NNMT, NPC2, NPM1, NR2F1, NR2F2, NR4A2, NR4A3, OAZ1, OGFRL1, OIT3, ORM1, ORM2, OTULINL, PABPC1, PABPC3, PABPC4, PAG1, PAH, PAK1, PCK1, PDE4A, PDK4, PDLIM1, PEBP1, PELI1, PFN1, PHACTR1, PKM, PLAC8, PLAUR, PLD4, PLEK, PLG, PLP2, PLPP3, PLXDC2, PMAIP1, POU2F2, PPFIBP1, PPIF, PPT1, PRF1, PRG4, PRKCB, PSAP, PSTPIP2, PTAFR, PTGER4, PTGS2, PTK2B, PTMA, PTMS, PTP4A1, PTP4A2, PTPRB, PTPRCAP, PTPRE, RAB31, RAC1, RARRES2, RASSF5, RBM3, RBP4, RBPJ, REL, RGCC, RGS1, RGS10, RGS2, RHOB, RHOQ, RIDA, RILPL2, RNASE6, RNASET2, RNF144B, RNF149, ROCK1, RORA, RPL13A, RPL18A, RPL19, RPL22, RPL23, RPL23A, RPL26, RPL27, RPL31, RPL32, RPL34, RPL35A, RPL36A, RPL36AL, RPL37, RPL38, RPL39, RPL4, RPL6, RPL9, RPS11, RPS13, RPS16, RPS17, RPS19, RPS2, RPS23, RPS24, RPS3A, RPS7, RPS8, RPS9, S100A10, S100A11, S100A4, S100A6, SAA1, SAA2, SAMHD1, SAMSN1, SAT1, SCP2, SDCBP, SDS, SELENBP1, SELL, SERP1, SERPINA1, SERPINA3, SERPINA5, SERPINB9, SERPINC1, SERPIND1, SERPINE1, SERPINF1, SERPINF2, SERPING1, SFPQ, SFRP5, SGK1, SH2B3, SH3BGRL3, SLC10A1, SLC11A1, SLC15A3, SLC22A1, SLC25A28, SLC2A2, SLC2A3, SLC38A2, SLFN5, SMAP2, SNTB2, SNX9, SOD1, SORD, SPARC, SPOCK2, SPTBN1, SPTLC2, SRGAP1, SRGAP2B, SRGAP2C, SRGN, STAB1, STAB2, STK17B, STK4, STOM, SULF2, SULT2A1, SYAP1, SYK, SYNE2, SYNGR2, TAT, TCIM, TDO2, TET2, TF, TFPI, TGFBI, TGFBR3, THBD, THBS1, THEMIS2, TIMP3, TKT, TLCD4, TLR2, TM4SF1, TM4SF4, TMBIM6, TMEM176A, TMEM176B, TMSB10, TMSB4X, TNFAIP3, TNFRSF1B, TNFSF13B, TOP1, TPM3, TPP1, TRA2B, TRIB1, TTR, TXNIP, TYROBP, UBA52, UBB, UGT2B10, UGT2B15, UGT2B4, UGT2B7, UQCRQ, VAMP8, VCAN, VDR, VEGFA, VIM, VMP1, VPS35, VSIG4, VTN, WAC, WWTR1, YBX1, ZC3H13, ZEB2, ZFP36, ZNF331
Column: EMS83302-supplement-Suppl_Data_Table_1.xls-Cluster_25-GeneSymbol
Caption: (MaVECs), hepatic stellate cells and myofibroblasts, Kupffer cells, and immune cells (Fig. 1b-d and **Supplementary Data Table 1**)

Genes (153): ACTA2, ACTN4, ADAMTS1, ADAMTS13, ADAMTS2, ADH1A, ADH4, AGTR1, AHSG, ALB, ALDOB, AMBP, ANKS1A, APOA1, APOA2, APOB, APOC1, APOC3, APOE, APOH, APP, BAAT, BEX3, BGN, BTG1, C11orf96, C1QTNF1, C1R, C3, C7, CALD1, CCL2, CCL4, CCL5, CCN1, CCN2, CD81, CERCAM, CFH, COL14A1, COL1A1, COL1A2, COL3A1, COL4A1, COL4A2, COL5A1, COL6A1, COL6A2, COL6A3, COLEC11, CRISPLD2, CTSD, CXCL12, CXCR4, CYP2E1, CYP3A4, DCN, ECM1, EDNRB, EMILIN1, EPAS1, EPM2AIP1, FABP1, FBLN5, FGA, FGB, FGG, FGL1, FILIP1L, FSTL1, GC, GGT5, GPX3, GSTP1, HDAC7, HGF, HHIP, HP, HPX, HRG, HSPB1, IFI6, IFITM1, IFITM10, IFITM2, IFITM3, IGF2, IGFBP1, IGFBP3, IGFBP4, IGFBP5, IGFBP7, IL33R, IL7R, INMT, ITGB1, KNG1, LAMB1, LCP1, LGALS3BP, MAP1B, MARCKS, MASP1, MFAP4, MID1, MMP19, MT1G, MYADM, MYH9, MYL9, NEXN, NR1H4, NR2F1, NR2F2, ORM1, PALLD, PAPPA, PARD3, PCK1, PDIA3, PDLIM1, PPDPF, PRELP, PTN, PTPRC, RBP1, RBP4, RGS5, RSPO3, SERPINA1, SERPINC1, SPARC, SRGN, SRPX, STIP1, TAT, TF, TFPI, TGFBR3, TIMP1, TIMP2, TIMP3, TLE5, TMEM100, TP53I11, TPM4, TTR, TUBB6, VCL, VIM, VIPR1, VTN, ZFP36L2
Column: EMS83302-supplement-Suppl_Data_Table_1.xls-Cluster_26-GeneSymbol
Caption: (MaVECs), hepatic stellate cells and myofibroblasts, Kupffer cells, and immune cells (Fig. 1b-d and **Supplementary Data Table 1**)

Genes (630): AARS2, ABHD15, ABL2, ACER3, ACOT9, ACSL6, ACTB, ACTG1, ADH1A, ADH1B, ADH4, ADM, ADPRHL1, AFG2A, AGO3, AGT, AHSG, AK3, ALB, ALDOB, ALG14, AMBP, ANKRD9, ANKS4B, AP1M1, APCDD1, APOA1, APOA2, APOB, APOBEC3A, APOC1, APOC3, APOE, APOH, ARHGDIB, ARL10, ARMC9, ARSK, ASB8, ATCAY, ATP5F1E, ATXN3, AZGP1, B2M, BAAT, BCAS1, BLM, BTG1, C15orf40, C17orf75, C2CD3, C2orf68, C3, C5AR2, C8orf34, CA5A, CALM1, CAMK1D, CBFA2T2, CC2D2A, CCBE1, CCDC142, CCDC30, CCL4, CCNI, CD300E, CD4, CD69, CD82, CD96, CEBPD, CEP250, CEP68, CEP89, CFHR1, CFL1, CHCHD5, CHDH, CHFR, CHST12, CLNK, CLU, CMBL, CMC2, CNKSR3, CNOT4, COA7, COLEC12, COMMD2, COMMD9, CPS1, CRYZL1, CST3, CTSD, CTSL, CWC25, CXCR4, CXorf38, CYB561, CYB561A3, CYB5D2, CYP20A1, CYP2E1, CYP3A4, DAPK2, DAPP1, DCAF7, DCUN1D2, DDX10, DDX5, DENND2A, DESI1, DFFA, DGKB, DGKE, DGKH, DHODH, DIP2A, DISP2, DNAAF10, DPP9, DRAXIN, DSEL, DSG2, DSG3, DSTYK, DUSP1, EEF1A1, EEF1B2, EEF2, EEF2K, EGR1, EIF1, EIF3I, ELMOD1, ELP2, EMC10, EPCIP, ESYT2, ETS1, FABP1, FAHD1, FAM161A, FAM227A, FAM9C, FAU, FAXC, FBLIM1, FBXL2, FBXL20, FBXO22, FBXO48, FCN3, FEM1A, FGA, FGB, FGG, FGL1, FHL2, FKBP5, FLRT2, FLVCR1, FMN1, FOS, FOSB, FRRS1L, FSD2, FTL, GABPB2, GALNT15, GARIN1A, GATD1, GBP4, GC, GEMIN6, GGPS1, GGT6, GK5, GLTP, GMEB1, GNAI2, GNAI3, GNAS, GNB4, GNE, GNL3L, GOLGA2, GOSR1, GPR82, GREM1, GRK3, GSTA2, GSTM3, GTF2H2, GTF2H2C, GTPBP10, GTPBP4, H3-3A, H3-3B, HAMP, HAP1, HAUS2, HBB, HEATR5A, HELB, HES2, HLA-A, HLA-B, HLA-C, HLA-DPA1, HLA-DPB1, HLA-DRA, HLA-E, HMGCS2, HNRNPA2B1, HNRNPK, HP, HPX, HRG, HSP90AA1, HSP90AB1, HSP90B1, HSPA1A, HSPA4L, HSPA8, IBA57, ICA1L, ID2, IDH2, IDS, IFITM1, IFITM2, IFITM3, IGF2, IGFBP1, IKBIP, IL32, IL7R, IREB2, IRF1, ISG20L2, ITM2B, IYD, JUN, JUNB, JUND, KCMF1, KCNA7, KCNJ5, KCNK6, KCNMB1, KDSR, KIAA0586, KIAA1191, KIF1C, KLF6, KNG1, KREMEN1, KRT8, L1TD1, LAIR1, LASP1NB, LCLAT1, LCP1, LEPR, LILRA2, LIPG, LMOD3, LOC107984876, LPP, LRCH3, LRRC27, LRRC57, LRRC58, LSM11, LYRM7, MACC1, MAP3K9, MAP4K2, MAPK13, MAS1, MCL1, METTL21A, METTL22, METTL2A, METTL2B, METTL8, MFAP5, MGAT4A, MGAT4C, MGST1, MIEF2, MIGA1, MOCOS, MOGAT3, MPV17L, MRE11, MRPL42, MT1E, MT1G, MT2A, MTAP, MTG2, MTMR9, MTO1, MTRFR, MYL12B, MYL6, NACA, NAGK, NCBP3, NDUFV3, NEDD9, NFKBIA, NIPAL2, NKAP, NLRP12, NMNAT1, NNT, NOL9, NRDE2, NUCKS1, NUGGC, NYAP2, OAZ1, ODF2L, OLAH, OPHN1, ORAI1, ORAI2, ORM1, OXA1L, PABPC1, PABPC3, PARD6G, PCDH11Y, PCDHB1, PCK1, PCLAF, PCNX4, PCYT1A, PDE12, PDE6A, PDP2, PEBP1, PEDS1, PEX26, PFN1, PGBD4, PGM2L1, PHACTR4, PHAX, PHF6, PIK3C3, PLCE1, PLEKHA2, PLEKHG4B, PLG, PNPT1, PNRC1, POGLUT3, POLR2J3, PPIA, PPP1R12B, PPP1R3B, PRKX, PRPF38A, PRXL2A, PSAP, PTK6, PTMA, PTP4A1, PTPRC, PTPRJ, QSOX1, QTMAN, RAB27A, RAB3B, RACK1, RAP1B, RASAL2, RBL1, RBM28, RBM7, RBP4, REV3L, RHOB, RIDA, RNF115, RNF14, RNF170, RNF216, RNF41, RPL10, RPL10A, RPL11, RPL12, RPL13, RPL13A, RPL14, RPL15, RPL17, RPL18, RPL18A, RPL19, RPL21, RPL22, RPL23, RPL23A, RPL26, RPL27, RPL27A, RPL28, RPL3, RPL30, RPL31, RPL32, RPL34, RPL35A, RPL36, RPL36AL, RPL37, RPL37A, RPL38, RPL39, RPL4, RPL41, RPL5, RPL6, RPL7, RPL7A, RPL8, RPL9, RPLP0, RPLP1, RPLP2, RPS10, RPS11, RPS12, RPS13, RPS14, RPS15, RPS15A, RPS16, RPS17, RPS18, RPS19, RPS2, RPS20, RPS23, RPS24, RPS25, RPS26, RPS27, RPS27A, RPS27L, RPS28, RPS29, RPS3, RPS3A, RPS4X, RPS5, RPS6, RPS6KA5, RPS7, RPS8, RPS9, RPSA, RUBCN, RUNDC1, SAR1A, SAT1, SBNO1, SCN11A, SCRG1, SDHC, SDS, SEC14L4, SEC23A, SEMA3E, SEMA4F, SERAC1, SERF2, SERPINA1, SERPINA3, SERPINC1, SERPING1, SETD7, SGSM1, SHISA9, SHROOM1, SIK2, SIN3B, SLC14A2, SLC16A7, SLC25A3, SLC25A33, SLC25A37, SLC26A4, SLC31A1, SLC35E3, SLC38A2, SLC43A2, SLC60A2, SLC6A4, SLC7A11, SNAP29, SNRNP35, SNRPD1, SOD1, SOD2, SP140L, SPATS2, SPINK9, SRGAP1, SRGAP2C, SRGN, SSTR2, STAC2, STEAP4, SUGP2, SULT2A1, SVOP, TADA2B, TAF8, TARS2, TAS2R4, TAT, TBC1D32, TBCK, TEP1, TF, TFDP2, TIMP1, TIPE1, TLCD2, TLR7, TMBIM6, TMEM106A, TMEM127, TMEM134, TMEM176B, TMEM192, TMEM213, TMOD3, TMSB10, TMSB4X, TMT1A, TMUB2, TNFAIP3, TPMT, TPT1, TRAF3IP2, TRIM58, TRIM72, TRMT9B, TRPM6, TRPM7, TSC22D3, TSR1, TTR, TUBD1, TXNIP, TYROBP, UBA52, UBB, UBC, UBE2G2, UBN2, UGGT1, UNKL, UPK1B, USP49, USP8, UTP23, VIM, VRK3, VSIG1, VSTM4, VTA1, VTN, WDR45, WNT7B, XIAP, XKR4, XPNPEP3, YBX1, YIF1B, YIPF4, YWHAB, ZBTB8A, ZBTB8B, ZC3H12D, ZC3H8, ZCCHC8, ZFAND5, ZFP36, ZFP36L2, ZKSCAN1, ZMAT3, ZNF101, ZNF2, ZNF26, ZNF264, ZNF283, ZNF347, ZNF383, ZNF397, ZNF426, ZNF431, ZNF445, ZNF454, ZNF471, ZNF492, ZNF554, ZNF556, ZNF585B, ZNF605, ZNF639, ZNF655, ZNF665, ZNF70, ZNF724, ZNF766, ZNF793, ZNF8, ZNF844, ZNF891, ZNF90, ZSCAN30
Column: EMS83302-supplement-Suppl_Data_Table_1.xls-Cluster_27-GeneSymbol
Caption: (MaVECs), hepatic stellate cells and myofibroblasts, Kupffer cells, and immune cells (Fig. 1b-d and **Supplementary Data Table 1**)

Genes (670): A1BG, A1CF, A2M, AADAC, ABCC1, ACADSB, ACSL1, ACSM2A, ADAMTS4, ADGRF5, ADH1A, ADH1B, ADH4, ADI1, ADM, AFM, AGT, AGXT, AHSG, AKAP12, AKAP13, AKNA, AKR1C1, AKR1C2, ALB, ALDH1A1, ALDH2, ALDH6A1, ALDOB, ALOX5AP, AMBP, ANG, ANGPTL3, ANKRD44, ANXA1, ANXA2, ANXA4, AOX1, APCS, APLP2, APOA1, APOA2, APOB, APOC1, APOC3, APOE, APOH, APOLD1, APP, AQP1, ARAP2, AREG, ARF6, ARG1, ARHGDIB, ARID4B, ARID5B, ARL6IP5, ASGR1, ASGR2, ASS1, ATF5, ATF7IP, ATP1B1, ATP1B3, ATP5F1E, ATP5MG, ATP5PF, AUTS2, AZGP1, B2M, BAAT, BAZ1A, BCHE, BCL11B, BCL2L11, BHMT, BIRC3, BNIP3, BRD1, BTG1, BTG2, BTN3A1, BTNL9, C11orf96, C1QA, C1QB, C1R, C1S, C2, C3, C4BPA, C6, C8A, C9, CALD1, CALM1, CAMK4, CAT, CAVIN2, CBLB, CCL4L2, CCN1, CCND2, CCNH, CCNI, CD14, CD163, CD2, CD24, CD247, CD28, CD3D, CD3E, CD40LG, CD44, CD48, CD52, CD53, CD59, CD6, CD63, CD69, CD7, CD81, CD8A, CD96, CDC42SE2, CDK6, CDR2, CEBPD, CELF2, CES1, CFB, CFH, CFHR1, CFHR3, CFI, CHD1, CITED2, CLDN1, CLEC2D, CLEC4G, CLEC4M, CLK1, CLU, CNBP, CNOT6L, COL4A1, COL4A2, CP, CPB2, CPM, CPS1, CREM, CRHBP, CST3, CST7, CTSB, CTSD, CTSL, CXCL1, CXCL13, CXCR4, CXCR6, CYB5A, CYLD, CYP2A13, CYP2B6, CYP2C8, CYP2C9, CYP2E1, CYP3A4, CYP3A5, CYP4F3, CYTH1, CYTIP, DCXR, DDX24, DDX3X, DDX5, DECR1, DEFB1, DGKA, DHTKD1, DLC1, DNAJB6, DNASE1L3, DOCK10, DUSP2, DUSP4, ECHS1, EEF1A1, EEF1B2, EGR1, EIF4A2, ELF1, EMB, EML4, EMP1, ENG, EPAS1, EPHX1, ERAP2, ERN1, ERRFI1, ETS1, ETS2, EVI2A, EVI2B, EVL, EZR, F2, F5, F8, FABP1, FAM107A, FAM177A1, FAU, FBP1, FCGRT, FCN2, FCN3, FGA, FGB, FGG, FGL1, FGL2, FKBP5, FLT1, FMO3, FMO5, FN1, FNBP1, FOSL2, FOXP1, FTCD, FTL, FXYD5, FYB1, FYN, G3BP2, GADD45B, GATA2, GATA3, GATM, GC, GLUL, GNA13, GNLY, GOLGA8B, GPBP1, GPCPD1, GPR171, GPR65, GPRIN3, GPX1, GRHPR, GRN, GSPT1, GSTA1, GSTA2, GZMK, H3-3B, HAMP, HAO2, HBB, HES1, HIPK1, HLA-A, HLA-B, HLA-C, HLA-DPA1, HLA-DPB1, HLA-DQA1, HLA-DRA, HLA-DRB1, HLA-F, HMGB2, HMGCS2, HMGN1, HNRNPA1, HNRNPA2B1, HNRNPA3, HNRNPH1, HNRNPLL, HNRNPUL1, HP, HPN, HPR, HPX, HRG, HSD17B6, HSP90B1, HSPA1A, HSPA8, HSPB1, ID1, ID2, IFI16, IFI27, IFITM1, IFITM3, IGF2, IGFBP1, IGFBP4, IGFBP7, IKZF1, IL18RAP, IL1RAP, IL2RB, IL2RG, IL7R, INSIG1, INSR, IPCEF1, IQGAP1, IRF1, ITIH1, ITIH2, ITIH3, ITK, ITM2A, ITSN1, IVNS1ABP, JUN, JUNB, KAT6B, KIT, KLF4, KLF9, KLRB1, KLRK1, KMT2E, KNG1, KRT18, KRT7, KRT8, LAPTM5, LCP1, LDB2, LEAP2, LEF1, LEPROTL1, LIFR, LITAF, LPIN1, LRG1, LRRFIP1, LTB, LYVE1, MAF, MAFB, MALT1, MAPKAPK2, MARCKS, MAT1A, MBNL1, METRNL, MGST1, MLXIPL, MRC1, MS4A6A, MS4A7, MT1E, MT1G, MT1X, MT2A, MUC6, MYBL1, MYH9, MYLIP, MYO10, MYO1B, NAP1L4, NCOR2, NFATC2, NFIA, NFIB, NFIC, NFKB1, NFKBIZ, NIBAN1, NID1, NNMT, NOP53, NR2F1, NR2F2, NR3C1, NR4A2, ODF2L, OFD1, OGA, OGT, OIT3, ORM1, ORM2, OSBPL8, OXNAD1, PABPC1, PABPC3, PAG1, PAH, PALM2AKAP2, PARP8, PBXIP1, PCBD1, PCK1, PDCD4, PDE4B, PDE4D, PDE7A, PDK4, PDLIM1, PEBP1, PER1, PFKFB3, PGRMC1, PIK3IP1, PIK3R1, PIM2, PIP4K2A, PLEKHB2, PLG, PLPP3, PNRC1, PON1, PPP1CB, PPP1R16B, PPP1R2, PPP2R5C, PRCP, PRDM1, PRF1, PRG4, PROX1, PSAP, PSME4, PTGER2, PTGER4, PTMA, PTMS, PTP4A1, PTPRB, PTPRC, RAC1, RAC2, RAD21, RAP1A, RARRES2, RASA2, RASSF5, RBM34, RBM38, RBM39, RBMS1, RBP4, RBPJ, RCAN3, RDX, REL, RESF1, RGCC, RGS1, RGS2, RHOB, RHOH, RIDA, RNASE1, RNF125, RNF19A, RORA, RPL10, RPL10A, RPL11, RPL12, RPL13, RPL13A, RPL14, RPL17, RPL18, RPL18A, RPL19, RPL21, RPL22, RPL23, RPL23A, RPL24, RPL26, RPL27, RPL27A, RPL28, RPL3, RPL30, RPL31, RPL32, RPL34, RPL35, RPL35A, RPL36, RPL36A, RPL36AL, RPL37, RPL37A, RPL38, RPL39, RPL4, RPL41, RPL5, RPL6, RPL7, RPL7A, RPL9, RPLP0, RPLP1, RPLP2, RPS10, RPS11, RPS12, RPS13, RPS14, RPS15, RPS15A, RPS16, RPS17, RPS18, RPS19, RPS2, RPS20, RPS23, RPS24, RPS25, RPS26, RPS27, RPS27A, RPS28, RPS29, RPS3, RPS3A, RPS4X, RPS5, RPS6, RPS7, RPS8, RPSA, RRBP1, RUNX3, SAA1, SAA2, SAMSN1, SARAF, SAT1, SATB1, SCP2, SDC4, SDS, SEMA4D, SEPTIN6, SEPTIN9, SERPINA1, SERPINA3, SERPINA5, SERPINC1, SERPIND1, SERPINE1, SERPINF1, SERPINF2, SERPING1, SFRP5, SGK1, SH2D1A, SH2D2A, SHANK3, SLA, SLC10A1, SLC22A1, SLC2A2, SLC2A3, SLC38A1, SLC38A2, SLC38A4, SLC39A14, SLC4A7, SLC7A5, SLTM, SMAP2, SMCHD1, SMIM14, SOD1, SORBS2, SORD, SPARC, SPOCK2, SPTBN1, SRGN, SRSF2, SRSF5, SRSF7, STAB1, STAB2, STAT4, STK17A, STK17B, STK4, STT3B, SULT2A1, SYAP1, SYNE2, SYTL3, TACC1, TAGAP, TAT, TCF4, TCF7, TCIM, TDO2, TENT4B, TENT5C, TERF2IP, TF, TFPI, THBS1, TIMP1, TIMP3, TLCD4, TM4SF1, TM4SF4, TMA7, TMBIM6, TMEM176A, TMEM176B, TMSB4X, TMT1A, TNFAIP3, TNFAIP8, TNFRSF1B, TNRC6B, TOMM7, TPT1, TRA2B, TRAT1, TRIB1, TSC22D3, TSPYL2, TTR, TUBA4A, TXNIP, UCP2, UGT2B10, UGT2B15, UGT2B4, UGT2B7, USP36, VIM, VTN, WIPF1, XCL1, XCL2, YPEL5, YWHAB, YWHAZ, ZC3H6, ZC3HAV1, ZFAND5, ZFP36, ZFP36L2, ZNF292, ZNF331, ZNF471, ZNF90
Column: EMS83302-supplement-Suppl_Data_Table_1.xls-Cluster_28-GeneSymbol
Caption: (MaVECs), hepatic stellate cells and myofibroblasts, Kupffer cells, and immune cells (Fig. 1b-d and **Supplementary Data Table 1**)

Genes (587): A1CF, A2M, ABI3BP, ABLIM1, ACAA2, ACKR3, ACSL1, ACSM2A, ACTN1, ADAMTS1, ADAMTS4, ADAMTS9, ADD1, ADGRF5, ADGRG1, ADGRL4, ADH1A, ADH1B, ADH4, AFF1, AGT, AGXT, AHNAK, AHSG, AIF1L, AKAP12, AKAP13, AKNA, ALB, ALDH2, ALDH6A1, ALDOB, AMBP, ANG, ANGPTL3, ANXA1, ANXA2, ANXA4, ANXA5, APCS, APLP2, APOA1, APOA2, APOB, APOC1, APOC3, APOE, APOH, APOLD1, APP, AQP1, ARG1, ARHGAP23, ARHGAP31, ARID5B, ARL4A, ARL4C, ASAP1, ASGR2, ASS1, ATF5, ATN1, ATP1A1, ATP1B3, AVPI1, AZGP1, B4GALT1, B4GALT5, BAAT, BAG3, BGN, BHLHE40, BHMT, BMP4, BMPR2, BMX, BTG1, C11orf96, C1QA, C1QB, C1QTNF1, C1R, C1S, C3, C4BPA, C6, C7, C9, CALCRL, CALD1, CALM1, CALU, CAPNS1, CAT, CAV1, CAV2, CAVIN1, CAVIN2, CCL4, CCL4L2, CCL5, CCN1, CCN2, CD14, CD151, CD163, CD2, CD320, CD34, CD3E, CD48, CD52, CD53, CD55, CD59, CD63, CD69, CD81, CD9, CD93, CDC42EP3, CDH5, CDKN1A, CELF2, CES1, CFB, CFHR1, CFLAR, CGNL1, CHSY1, CLDN1, CLDN5, CLEC14A, CLEC3B, CLEC4M, CLU, CMIP, CNKSR3, CNTNAP3B, COL3A1, COL8A1, CORO1A, CP, CPB2, CPE, CPS1, CRIM1, CRIP2, CRTAP, CSRNP1, CSRP1, CST3, CST7, CTNNAL1, CTSB, CTSL, CXCR4, CYB5A, CYB5R3, CYP2A13, CYP2B6, CYP2C8, CYP2C9, CYP2E1, CYP3A4, CYP3A5, CYP4F3, CYYR1, DCXR, DDX21, DEPP1, DHTKD1, DKK3, DLC1, DNAJA1, DOC2B, DOCK9, DPYSL2, DPYSL3, DSTN, DUSP2, DUSP6, DYNLRB1, ECE1, EDN1, EDNRB, EFNB2, EHD2, EHD4, EIF3A, EIF3J, EIF4G2, EIF4G3, EIF5B, ELK3, EMCN, EMP1, EMP2, ENG, EPAS1, EPHX1, ERG, ERRFI1, ESAM, F2, F2R, F8, FABP1, FAM107A, FBLN2, FBP1, FCN3, FGA, FGB, FGD5, FGF2, FGFR1, FGG, FGL1, FILIP1, FILIP1L, FKBP1A, FLNB, FLOT1, FLT1, FNIP2, FOSB, FOSL1, FOSL2, FOXC1, FOXO1, FOXO3, FOXP1, FTL, FXYD6, FYB1, FYN, GALNT15, GAPDH, GARRE1, GATM, GC, GJA1, GJA5, GNAI2, GNAS, GNG11, GNG5, GPM6A, GPRC5A, GPX3, GRB10, GSN, GSTA1, GSTA2, GZMK, HAMP, HAO2, HBB, HBEGF, HCLS1, HEG1, HIF1A, HLA-DPA1, HLA-DPB1, HLA-DRA, HLA-E, HMGCS2, HP, HPN, HPX, HRG, HSP90AB1, HSPB1, HYAL2, ID1, ID2, ID3, IDH2, IFI27, IFI6, IFITM1, IFITM2, IFITM3, IGF2, IGFBP1, IGFBP3, IGFBP4, IGFBP7, IKZF1, IKZF3, IL1R1, IL2RG, IL32, IL33, IL33R, IL6, IL6ST, IL7R, INMT, INPP1, INSR, IQGAP2, IRS2, ITGA5, ITGAL, ITGB1, ITGB2, ITIH2, ITM2A, ITM2B, ITPKC, ITPRIP, JAM2, JMJD1C, JUND, KCNN3, KCTD12, KDM6B, KLF2, KLF3, KLF4, KLF9, KLRB1, KLRD1, KNG1, KRT7, KRT8, LAMB2, LAPTM5, LCP1, LDB2, LIFR, LIMA1, LIMCH1, LMNA, LMO2, LRRC32, LTBP4, LUZP1, MAFF, MAP1B, MAST4, MAT1A, MATN2, MCL1, MDK, MECOM, MGP, MGST1, MIDN, MMRN1, MMRN2, MS4A6A, MS4A7, MT1E, MT1G, MTUS1, MYADM, MYC, MYCT1, MYH9, MYL12B, MYO1C, MYOF, NASP, NCOA7, NCOR2, NDRG1, NDRG4, NEDD9, NFATC1, NFATC2, NFIA, NFIB, NIBAN2, NKG7, NOLC1, NOP56, NOS3, NOTCH4, NPDC1, NR2F1, NR2F2, NRN1, NTS, NUCB1, NUCLEOLIN, NUDT10, OAZ2, OMD, ORM1, ORM2, PAH, PALM, PALM2AKAP2, PALMD, PARVA, PCK1, PDLIM1, PDLIM5, PEA15, PEBP1, PECAM1, PELI1, PGM5, PIK3R1, PKIG, PLEC, PLG, PLPP1, PLPP3, PLSCR4, PLTP, PLVAP, PNP, PNPLA2, POSTN, PPIA, PPP1R15A, PRDM1, PREX2, PRSS23, PTGDS, PTGIS, PTGS1, PTHLH, PTK2B, PTMA, PTP4A1, PTPN12, PTPN14, PTPRB, PTPRC, PTPRCAP, PTPRG, PTTG1IP, PXDC1, RAB11A, RAC1, RAC2, RAMP2, RAMP3, RBM25, RBMS3, RBP4, RFK, RFX2, RGS1, RHOJ, RIDA, RIPOR1, RNASE1, RPGR, RPL17, RPS26, RPS27, RPS29, RPS6, RSPO3, RUNX3, S100A10, S100A11, S100A16, S1PR1, SAA1, SAA2, SASH1, SAT1, SDCBP, SDS, SEC14L1, SELE, SELENOW, SELP, SERINC3, SERPINA1, SERPINA3, SERPINB6, SERPINB9, SERPINC1, SERPIND1, SERPINE1, SERPINF1, SERPINF2, SERPING1, SKI, SLA, SLC38A1, SLC38A2, SLC44A2, SLCO2A1, SMAP2, SNTB2, SOCS3, SOD1, SOX7, SPAG9, SPARC, SPARCL1, SPOCK2, SPRY1, SPRY4, SPTAN1, SPTBN1, SPTLC2, SRP14, SRPX, ST6GALNAC3, STAT3, STC1, STK17B, STOM, SULF2, SULT2A1, SWAP70, SYNPO, TACC1, TAGLN2, TAT, TCF4, TCF7L1, TDO2, TEK, TF, TFPI, TFPI2, TGFBR2, TGFBR3, TGM2, THBD, TIE1, TIMP1, TIMP2, TIMP3, TINAGL1, TLN1, TLR4, TM4SF1, TM4SF4, TMCC3, TMEM176A, TMEM176B, TMEM47, TMEM70, TMOD3, TMSB10, TMTC1, TNFAIP1, TNFRSF10B, TNS2, TP53I11, TPM4, TRIOBP, TSC22D1, TSC22D2, TSPAN18, TSPAN3, TSPAN7, TTC28, TTR, TUBA1A, TUBB, TUBB4B, TUBB6, TXNIP, TYROBP, UACA, UBC, UGCG, UGT2B10, UGT2B15, UGT2B7, UPP1, UTRN, VCL, VIM, VTN, VWF, WARS1, WSB1, WWTR1, YBX3, YWHAE, ZFP36L1, ZFP36L2, ZNFX1
Column: EMS83302-supplement-Suppl_Data_Table_1.xls-Cluster_29-GeneSymbol
Caption: (MaVECs), hepatic stellate cells and myofibroblasts, Kupffer cells, and immune cells (Fig. 1b-d and **Supplementary Data Table 1**)

Paper: PMC6687507 (part 9 of 10)
